Paper: PMC5940658
Gene lists read by software from the paper's tables and supplementary files (Rummagene). Names were converted to human gene symbols, whatever the organism studied; row order is not kept.

Column: 41598_2018_25605_MOESM4_ESM.xlsx-KC-Unnamed_2
Caption: genes for each breed are provided in the Supplementary excel files S2, S3, and **S4**  S4
Genes (165): AASS ABCG8 ABHD2 ACACA ACMSD ADA ADAP2 AIF1L AK4 AKR1B10 ALAS1 AMDHD1 APMAP APOA1 ARG1 ARHGAP24 ARHGEF40 ASB9 ASL ASPG ATP2A2 AUTS2 BAG3 BTG2 CAPN5 CARNS1 CCND1 CDKN1A CES1 CFAP410 CGNL1 CITED4 COL27A1 COQ10B CPT1B CRELD2 CXCL10 CXCL2 CYCS CYP1A1 CYP2B6 CYP3A43 DDIT4 DUSP1 EDNRA ELOVL2 ERBB2 ERBB3 FGF21 FKBP5 FKBP9 FOXA3 GADD45B GALE GAREM1 GATA4 GBP6 GBP7 GCH1 GCLC GHR GLCE GLS2 GNL3 GNMT GOT1 GPRIN3 GSTM4 HAL HEXIM2 HEYL HIVEP2 HLA-B HLA-F HMGCR HOOK1 IFI30 IGF1 IGFBP2 IL20RA INSIG1 IRAK3 ITGA7 KEL KYAT1 LPIN1 LRIG1 LURAP1L MANF MFSD2A MKNK1 MOB3B MPZL2 MT1G MYCL MYO9A NAV2 NMNAT2 NOPCHAP1 NPC1 NR0B2 NYNRIN OAS1 OAT OGDH OTUD6B P2RY2 PALMD PER1 PIGR PNP PPARGC1A PRAP1 PRELID3B RAB11FIP4 RAB20 RBP5 RCL1 RHOJ RILPL2 RNF125 RPL12 RRS1 RXRG SAMD9 SCD SDS SERPINA3 SERPINI2 SLC16A10 SLC16A13 SLC16A6 SLC17A9 SLC22A7 SLC25A15 SLC38A7 SLC7A2 SLCO4A1 SQLE STS TANC1 TAT TLE1 TMEM140 TOP1 TP53INP1 TPH1 TRANK1 TRIB2 TSKU TTC39C TTPAL TUBA8 UHRF1 USP2 UTP20 WFDC2 ZBP1 ZBTB16 ZBTB9 ZCCHC24 ZDHHC9 ZFAND2A ZFHX3 ZNF608

Column: 41598_2018_25605_MOESM3_ESM.xlsx-Charolais-Unnamed_2
Caption: differentially expressed genes for each breed are provided in the Supplementary excel files S2, **S3**  S3
Genes (35): ABCC4 AK4 ANXA2 CES1 CXCL2 CYP2C19 DLK1 GNAZ GPNMB GPX3 HLA-DQB1 INMT KLHL13 LAMB3 LPIN1 LURAP1L MIOX NR0B2 PDK4 PRAP1 REC8 RND1 SCD SERPINA3 SIRPA SLC13A2 SLC4A4 SLC7A5 SPNS2 TBATA THEM4 TMEM176A TMEM176B TNC TP53INP1

Column: 41598_2018_25605_MOESM2_ESM.xlsx-Angus-Unnamed_2
Caption: all differentially expressed genes for each breed are provided in the Supplementary excel files **S2**  S2
Genes (63): ACSS2 ADIPOR2 ALAS1 APOA4 ASCL1 CABYR CCDC80 CDHR5 CHL1 CLEC4F COL1A1 CPT1B CSF2RB DHX58 DLK1 DOP1B ECEL1 EDNRA ELOVL5 FKBP5 FOXS1 G0S2 GATM GIMAP4 GNAZ GP1BA HLA-B HLA-DQA1 HLA-DQA2 HLA-F HOPX HP IFI27 IFI6 KRT8 LPIN1 LURAP1L MARCO MBNL3 MT1X PARP10 PLA2G2D PRSS2 RAB30 RPL12 RXRG SCD SERPINA3 SLC22A2 SLC25A30 SLC46A3 SLCO4A1 SOCS2 SSC4D TENM4 TLE1 TP53INP1 TSKU TTC39C UGT2B17 UGT2B7 WHRN ZBTB16
